Paper: PMC5696743
Source: Rummagene, which extracts columns of genes from supplementary tables. Genes are given as human symbols even where the study used another organism, and not in the table's order.

Column: 40425_2017_290_MOESM2_ESM.docx-4-Antibodies
Caption: [18]. mWHO results are available in Additional file 1: Figure S1 and Additional file **2**  Table S1. Demographic and baseline characteristics of the patients seperated by arm. Table S2. Adverse Events. Table S3. Tumor Response (by irRC, mWHO and Arm). Table S4. PD-L1 expression in the two Best Overall Response groups. Table S5. Univariate Cox regression models. Table S6. Antibodies for characterization of circulating immune cells. Table S7. Peripheral soluble cytokines/chemokines/soluble receptors studied by multiplex. (DOCX 50 kb)
Genes (10): FCER2, CD19, CD38, CD14, CD33, CD8A, CD27, SPN, CD24, CD4

Column: 40425_2017_290_MOESM2_ESM.docx-4-Antibodies_1
Genes (15): NCAM1, MRC1, CD69, CD80, IL4, ICOS, CTLA4, IL7R, CD86, PDCD1, CEACAM8, SELL, CCR7, IL17A, CD274

Column: 40425_2017_290_MOESM2_ESM.docx-5-Chemokines
Genes (7): CXCL8, CXCL9, CCL3, CXCL10, CCL5, CCL4, VEGFA
